Paper: PMC11675667
Source: Rummagene, which extracts columns of genes from supplementary tables. Genes are given as human symbols even where the study used another organism, and not in the table's order.

Column: genes-15-01559.nxml-Table_1-Locus; genes-15-01559.nxml-Table_1-Gene
Genes (12): ACO2, AFG3L2, DNM1L, MCAT, MECR, MIEF1, OPA1, OPA3, RTN4IP1, SSBP1, TMEM126A, YME1L1
